Gene lists read by software from the paper's tables and supplementary files (Rummagene). Names were converted to human gene symbols, whatever the organism studied; row order is not kept.

Genes (19): SULT2A1, ZKSCAN5, BCL2L11, PRMT6, ZNF652, SLCO1B1, BAIAP2L1, BMF, SHBG, HHEX, JMJD1C, ZBTB10, TSPYL5, CRIPTO3, GCKR, CYP2C9, NR2F2, ARPC1A, UGT2B15
Column: pone.0127466.s002.docx-0-Known_GWAS_hits_5
Caption: the lead SNPs identified in the respective GWAS, at least not in whole blood (**S2 Table**)  Expression quantitative trait loci (eQTL) look-up of previously published GWAS SNPs.(DOCX)  Click here for additional data file

Genes (14): PDLIM1, GNGT2, CPSF4, NRBP1, HHEX, TNFSF12, SNX17, CABP5, SAT2, TRIM4, PHOSPHO1, FEZ1, PRMT6, CD160
Column: pone.0127466.s002.docx-0-eQTL_lookup_1

Paper: PMC4441431
